Paper: PMC8556195
Source: Rummagene, which extracts columns of genes from supplementary tables. Genes are given as human symbols even where the study used another organism, and not in the table's order.

Column: 10555_2021_Article_9979.nxml--Stem_cell_marker
Caption: of debate. Some clinical reports have associated high EpCAM expression with a good prognosis [**1**]  Pancreatic CSC markers and their functional relevanceCD24CD44CD133CXCR4EpCAMDCLK1c-Met
Genes (6): CD44, PROM1, DCLK1, CD24, CXCR4, MET
